Gene lists read by software from the paper's tables and supplementary files (Rummagene). Names were converted to human gene symbols, whatever the organism studied; row order is not kept.

Genes (45): CYB5B, TEX30, CHEK1, RAD54B, FANCM, PXMP2, SNRPD3, NUP205, DHFR, BARD1, WDR3, MCM4, CCNE2, C18orf54, DSCC1, WDHD1, GART, RRM1, UTP20, ATAD2, NSD2, MLH1, DHX9, SMC2, SH3BGRL, SKP2, TMEM106C, FANCD2, RFC5, RTTN, YWHAB, TTI1, CSE1L, MTHFD1L, BRCA1, NUP155, ZGRF1, EEF1E1, POLD1, CEP78, PCLAF, MSH2, RANBP17, FIRRM, BRCA2
Column: jciinsight-4-125688-s080.xlsx-Set_2_consistent_coexpression-Symbol
Caption: Supplemental Data Set 1

Genes (201): DNA2, GINS3, PRPS2, PRIM1, LIG1, NUF2, WDR70, CDC6, CWC27, SKA3, NEMP1, PFAS, CHAF1A, PARPBP, OIP5, CDC7, PLK4, ZWINT, MIS18A, NCAPH, MCM5, KIF18B, ZNF367, TIMELESS, MKI67, ANAPC1, RPA1, DSN1, ALG6, ASB9, TCHP, BUB1, RMI2, CHEK1, SF3B3, APOO, TYMS, ASPM, DNAJC9, PUS7, PSIP1, ERI2, PDHA1, FANCG, TMEM97, MCM2, KIF14, UBR7, HPF1, KNTC1, MCM10, NDC1, POLD3, HMMR, RRM2, CKS1B, LAS1L, RAD51, RMI1, NASP, AFG2A, RBBP7, MSH2, MCM3, ODF2, RAD51C, HAUS1, PCNA, GSTCD, FIRRM, CDCA7, DEPDC1B, CCNA2, TPX2, DTL, INTS7, BAZ1B, CKAP5, TIPIN, MND1, FOXM1, CDCA5, NCAPD3, RFC3, POLA1, SMC2, ATAD2, ASF1B, HIRIP3, WDHD1, TRIP13, POLE2, CENPH, TCF19, PIN4, ELAVL1, TOP2A, GINS2, KIF15, EXO1, CENPM, FBXO5, VRK1, TTLL5, BRCA1, ACYP1, UNG, LRRCC1, TOPBP1, CDC45, MCM8, TMEM106C, CTPS2, CSE1L, SMS, CENPK, RBL1, PABIR2, NCAPD2, NUP205, MCM4, DONSON, CENPI, KIF4A, MDC1, MCM7, ELP4, NCAPG, RUVBL1, SPDL1, PARP1, R3HDM1, SRSF10, RFC4, UPF3B, UBE2T, FEN1, RHNO1, NSD2, DROSHA, SPC25, CENPF, FANCI, JADE3, TTK, GINS1, TTI1, NCAPG2, CCDC34, ITGB3BP, MAD2L1, MTHFD1, RNASEH2A, NUSAP1, NUP107, SUV39H2, FANCD2, TMPO, TBC1D31, FIGNL1, ORC3, SGO2, POLA2, BUB1B, DHFR, CDK1, DNMT1, CPAP, PAXIP1, RFC5, RRM1, BRI3BP, CEP128, SSRP1, CHEK2, SUV39H1, KNL1, FAM161A, DLGAP5, CCDC15, UHRF1, CEP55, KIF23, PAICS, PRKDC, HELLS, MCM6, DUT, ZWILCH, STMN1, DSCC1, CBX1, RAD51AP1, SMC1A, ARHGAP19, KIF11, USP13, PARN, HADH, KIAA0586, RACGAP1
Column: jciinsight-4-125688-s080.xlsx-Set_3_CoEX_Top200-Gene
Caption: Supplemental Data Set 1

Genes (18): FANCD2, MSH2, CHEK1, TTI1, MCM4, CSE1L, TMEM106C, BRCA1, RRM1, FIRRM, ATAD2, NUP205, DHFR, NSD2, WDHD1, DSCC1, SMC2, RFC5
Column: jciinsight-4-125688-s080.xlsx-Set_4_Overlap-Gene
Caption: Supplemental Data Set 1

Paper: PMC6948767
